Paper: PMC5390115 (part 35 of 38)
Source: Rummagene, which extracts columns of genes from supplementary tables. Genes are given as human symbols even where the study used another organism, and not in the table's order.

Column: mmc3.xlsx-DE_Lists_Exp_2-Unnamed_21
Genes (2129): A2M, A4GALT, ABCA2, ABCA3, ABCA4, ABCA5, ABCA6, ABCA8, ABCB1, ABCB9, ABCC3, ABCG1, ABHD14A, ABHD14B, ABHD15, ABI3, ABI3BP, ABL2, ABLIM3, ACADS, ACAT1, ACE, ACKR3, ACOT9, ACOX3, ACP2, ACP5, ACSL1, ACSL5, ACSS1, ACTA2, ACTR1A, ACVRL1, ACYP2, ADA, ADAM15, ADAM17, ADAM19, ADAM9, ADAMTS18, ADAMTS4, ADAMTS7, ADAMTS9, ADAMTSL1, ADARB1, ADCY4, ADCY7, ADGRA2, ADGRF5, ADGRG1, ADGRG6, ADGRL4, ADIRF, ADORA2A, ADORA2B, AFAP1, AFAP1L1, AGAP3, AGFG2, AGPAT3, AHNAK, AHNAK2, AHR, AHRR, AIP, AK1, AK3, AKAP12, AKIP1, AKT1, AKT3, ALDH1A1, ALDH1A2, ALDH2, ALKBH3, ALX1, AMFR, ANGPT2, ANGPTL2, ANGPTL4, ANKAR, ANKH, ANKRD1, ANKRD13D, ANKRD44, ANKRD55, ANO10, ANPEP, ANTXR2, ANXA1, ANXA2, ANXA2R, ANXA4, ANXA5, ANXA6, AP1S1, AP5B1, APBB1, APLN, APLNR, APLP2, APMAP, APOBEC3G, APOD, APOL1, APOL2, APOL3, APOL6, APOLD1, APP, AQP1, ARB2A, AREG, ARFGAP3, ARHGAP18, ARHGAP20, ARHGAP21, ARHGAP24, ARHGAP27, ARHGAP29, ARHGAP31, ARHGDIA, ARHGDIB, ARHGEF12, ARHGEF15, ARHGEF17, ARHGEF28, ARHGEF3, ARHGEF37, ARID5B, ARL15, ARL2BP, ARL4C, ARL6IP4, ARL6IP5, ARMCX5-GPRASP2, ARPC1B, ARPC3, ARPC5, ARRB1, ARRDC2, ARRDC3, ARSA, ARSD, ARSG, ARSJ, ART4, ASAP2, ASB8, ASB9, ASGR1, ASRGL1, ATF6, ATF6B, ATF7, ATG4A, ATG7, ATL3, ATOH8, ATOSA, ATOSB, ATP10D, ATP2B4, ATP5F1E, ATP6AP1, ATP6V0D1, ATP6V0E1, ATP6V1E1, ATP6V1H, ATP7A, ATP8B1, ATP9A, ATXN1, B2M, B3GALNT1, B3GAT3, B3GNT5, B3GNT8, B4GALT1, B4GALT7, BAALC, BACE1, BACE2, BAD, BAG3, BAHCC1, BAZ1A, BBS12, BCAP29, BCAR3, BCL2L11, BCL3, BCL6, BCL6B, BCORL1, BEND7, BFSP1, BGN, BHLHE40, BIRC3, BIVM, BIVM-ERCC5, BLVRA, BLVRB, BMP1, BMP2, BMP4, BMP6, BMPR2, BMX, BNC1, BORCS6, BORCS7, BRI3, BST1, BST2, BTBD6, BTG1, BTG2, BTN3A1, BTN3A2, BTN3A3, C11orf68, C11orf91, C1GALT1C1, C1QTNF5, C1QTNF6, C1RL, C1orf115, C1orf54, C2CD2L, C2CD4A, C2CD4B, C5orf24, C6orf89, C7orf25, CACNB3, CACNG6, CALCOCO1, CALCOCO2, CALCRL, CALHM2, CALHM5, CAMK2D, CANT1, CAPN2, CARD10, CARD16, CARD19, CARD6, CARD8, CASP1, CASP12, CASP4, CASP7, CAST, CASTOR1, CAT, CAV1, CAV2, CAVIN1, CAVIN2, CBLN2, CCDC126, CCDC13, CCDC149, CCDC159, CCDC167, CCDC22, CCDC32, CCDC50, CCDC68, CCDC71L, CCDC80, CCDC85A, CCDC90B, CCDC92, CCDC9B, CCL14, CCL2, CCM2, CCN1, CCN2, CCND3, CCNDBP1, CCNG2, CCPG1, CCRL2, CCSER2, CD109, CD151, CD163L1, CD274, CD276, CD34, CD40, CD44, CD47, CD55, CD59, CD63, CD68, CD81, CD82, CD9, CD93, CD99, CD99L2, CDADC1, CDC25B, CDC37, CDC42EP1, CDC42EP3, CDC42EP4, CDC42EP5, CDC50A, CDH13, CDH5, CDK17, CDK5, CDKL1, CDKN1A, CDKN2A, CDKN2B, CDKN2C, CDYL2, CEACAM1, CEACAM21, CENPS-CORT, CEP112, CERCAM, CES2, CETP, CFAP206, CFB, CFH, CFI, CFL2, CFP, CH25H, CHCHD2, CHD3, CHIC2, CHMP2A, CHMP3, CHMP4B, CHMP6, CHN2, CHPF2, CHRNA1, CHST1, CHST11, CHST12, CHST15, CHSY3, CIB1, CKAP4, CKLF, CLBA1, CLCF1, CLDN11, CLDN14, CLDN5, CLEC14A, CLEC1A, CLEC2B, CLIC1, CLIP4, CLK3, CLMB, CLN3, CLN5, CLSTN3, CLTB, CLU, CMPK1, CMTM3, CMTM7, CMTM8, CNKSR3, CNOT6L, CNPY4, CNRIP1, CNTNAP1, CNTNAP3, CNTNAP3B, COBLL1, COL12A1, COL13A1, COL3A1, COL4A1, COL4A2, COL4A5, COL5A1, COL5A2, COL8A1, COLEC12, COLGALT1, COMMD3, COMMD3-BMI1, COMMD8, COMMD9, COMT, COPZ2, CORO1B, CORO1C, CORO7, CORO7-PAM16, COX7A1, CPA3, CPEB2, CPLANE2, CPNE2, CPNE5, CPNE8, CPPED1, CPQ, CPT1A, CRACDL, CRACR2A, CRAT, CREBRF, CRELD1, CREM, CRHBP, CRIM1, CRIP2, CRTC3, CRYL1, CSF1, CSF2RB, CSF3, CSGALNACT1, CSGALNACT2, CSRNP1, CSRP1, CSTB, CTBS, CTDSP1, CTHRC1, CTIF, CTNS, CTSA, CTSB, CTSD, CTSF, CTSL, CTSO, CTSS, CTSZ, CTTNBP2NL, CUBN, CUEDC1, CUEDC2, CUL4B, CXCL1, CXCL11, CXCL16, CXCL8, CXCR4, CYB561, CYB561A3, CYB561D1, CYB5D2, CYB5R3, CYBRD1, CYP1A1, CYP27A1, CYP2U1, CYRIA, CYSTM1, CYTH1, DAB2, DACH1, DAP, DAPK2, DAZAP2, DBNL, DCAF6, DCBLD1, DCHS1, DCUN1D3, DDAH2, DDB2, DDIT4, DDIT4L, DDR2, DDX43, DDX60, DDX60L, DECR1, DEGS1, DENND3, DENND4A, DEPP1, DERA, DGKA, DGKH, DGKQ, DGLUCY, DHRS3, DHRS7, DHRS7B, DHX32, DIPK1B, DIPK2B, DISC1, DIXDC1, DKK1, DKK3, DLC1, DLL4, DMTN, DNAAF9, DNAH1, DNAI4, DNAJA4, DNAJB4, DNAJB9, DNAJC15, DNASE1L1, DNASE2, DOCK10, DOCK4, DOCK6, DOCK8, DOCK9, DPF3, DPM3, DPP4, DPP7, DPY19L1, DPYD, DPYSL4, DRAM1, DTNBP1, DUSP1, DUSP10, DUSP18, DUSP23, DUSP3, DUSP4, DYNLT2B, DYNLT3, DYNLT5, DYRK3, DYRK4, DYSF, ECE1, ECM1, ECSCR, EDEM1, EDEM2, EDN1, EEF1AKMT1, EFEMP1, EFEMP2, EFHD2, EFNA1, EFNB1, EFNB2, EGFL7, EGLN1, EHBP1L1, EHD1, EHD2, EHD4, EIF2B2, ELF1, ELF4, ELK3, ELK4, ELMO1, ELOVL1, EMC3, EMCN, EML1, EML3, EMP1, EMP3, ENDOD1, ENDOV, ENG, ENKUR, ENTPD1, ENTPD5, EOGT, EPAS1, EPB41L3, EPB41L4A, EPHA2, EPHA4, EPHB2, EPHB4, EPHX4, EPS8, ERAP1, ERAP2, ERG, ERN1, ESAM, ESM1, ESYT2, ETFB, ETHE1, ETS1, ETS2, EVA1A, EVA1B, EVA1C, EVC, EVI5L, EXD3, EXOC3L1, EXOC6, EXT2, F2R, F2RL2, F2RL3, FABP4, FAHD1, FAM107A, FAM107B, FAM114A1, FAM114A2, FAM124B, FAM161B, FAM167B, FAM174A, FAM174B, FAM241A, FAM24B, FAM3A, FAM43A, FAM50A, FAM53B, FAM78A, FAM89A, FAM89B, FANK1, FAS, FAT4, FBLIM1, FBN1, FBN2, FBRS, FBXL14, FBXL17, FBXL2, FBXL3, FBXO32, FBXO4, FBXO8, FBXW5, FCGRT, FCHO2, FCHSD2, FCN3, FCSK, FDXR, FERMT3, FES, FEZ1, FEZ2, FGD5, FGF5, FHIP2B, FHL2, FILIP1L, FIS1, FKBP1A, FKBP7, FKBP9, FLI1, FLNB, FLNC, FLRT2, FLT4, FLYWCH1, FLYWCH2, FMNL3, FN1, FNDC3B, FNDC4, FOSB, FOSL1, FOSL2, FOXC1, FOXC2, FOXF1, FOXL1, FOXP1, FRMD3, FRMD4A, FRMD4B, FRMD6, FRMD8, FRY, FTH1, FTL, FUCA1, FURIN, FUT8, FYCO1, FZD1, FZD4, FZD6, G6PD, GAA, GAB2, GAB3, GABARAP, GABBR2, GADD45A, GALK2, GALNS, GALNT1, GALNT10, GALNT4, GALNT6, GAS2L1, GAS6, GASK1B, GATA2, GATA3, GATA6, GBA1, GBE1, GBGT1, GBP1, GBP2, GBP3, GCOM1, GDF15, GDPD5, GGT5, GHDC, GIMAP1, GIMAP1-GIMAP5, GIMAP2, GIMAP4, GIMAP5, GIMAP6, GIMAP7, GIMAP8, GIPC1, GIPC2, GIPC3, GIT2, GJA4, GLB1, GLCE, GLIPR1, GLIPR2, GLIS3, GLMP, GLRB, GMFG, GMPR, GNAI2, GNB2, GNG11, GNG12, GNPDA2, GNPTG, GNS, GPC1, GPER1, GPR108, GPR143, GPR146, GPR162, GPR4, GPRC5A, GPX1, GPX4, GRAMD1C, GRAP, GRAPL, GRB10, GRINA, GRK5, GRN, GSDMD, GSDME, GSN, GSTK1, GSTO1, GSTT2, GTF2IRD2, GUK1, GYG1, H2AJ, H2BC12, H6PD, HADHB, HAGH, HBEGF, HBP1, HCFC2, HCLS1, HEBP1, HEBP2, HECA, HECW2, HEG1, HELZ2, HERC3, HERPUD1, HES2, HEXA, HEXB, HEY1, HFE, HGF, HGSNAT, HHAT, HHEX, HHIP, HIC1, HID1, HIP1R, HIPK3, HLA-A, HLA-B, HLA-C, HLA-E, HLA-G, HLX, HMGCL, HMOX1, HMOX2, HNMT, HOMER3, HOMEZ, HOXA10, HOXA11, HOXA3, HOXA5, HOXA7, HOXA9, HOXB2, HOXB3, HOXB4, HOXB6, HOXB7, HOXB8, HOXB9, HOXC9, HOXD1, HOXD8, HOXD9, HPCAL1, HPS1, HRAS, HRH1, HS1BP3, HS3ST1, HSD17B11, HSD17B14, HSPA12B, HSPA4L, HSPB1, HSPB8, HSPG2, HTATIP2, HTR2B, HTRA1, HTRA2, HTRA3, HYAL2, ICAM1, ICAM2, IDNK, IDUA, IER3, IER5, IFFO1, IFI16, IFI27, IFI35, IFI44, IFI44L, IFI6, IFIH1, IFIT1, IFIT2, IFIT5, IFNAR1, IFNAR2, IFNGR1, IFT20, IGF2R, IGFBP4, IGFBP5, IGFBP7, IHO1, IKBIP, IKBKG, IL10RB, IL13RA1, IL15RA, IL16, IL17D, IL17RC, IL18R1, IL1R1, IL31RA, IL32, IL33, IL33R, IL3RA, IL4I1, IL6, IL6R, IL6ST, ILK, IMPDH1, INF2, INKA1, INPP1, INPP4B, INPP5D, INVS, IQCJ-SCHIP1, IRAK2, IRAK3, IRF1, IRF2, IRF7, IRF9, ISG15, ISG20, ISY1-RAB43, ITFG1, ITGA10, ITGA2, ITGA3, ITGA5, ITGA6, ITGAV, ITGB1, ITGB1BP1, ITGB3, ITGBL1, ITM2B, ITPKB, ITPKC, ITPRID2, ITPRIP, ITPRIPL2, ITSN2, JAG1, JAG2, JAK1, JAK2, JAM3, JCAD, JHY, JOSD1, JOSD2, JUN, JUNB, JUP, KANK3, KAT2B, KATNIP, KCNC4, KCNJ2, KCNN3, KCTD12, KCTD21, KDM6B, KDR, KIAA0040, KIAA0513, KIAA1549L, KIAA1614, KIAA1671, KIF13B, KIF9, KIFAP3, KIFC3, KITLG, KLF10, KLF13, KLF2, KLF3, KLF4, KLF6, KLF9, KLHDC8B, KLHL24, KLHL29, KLHL5, KLHL6, KRCC1, KRT13, KYNU, L3MBTL3, LACC1, LACTB, LAMA4, LAMB1, LAMB2, LAMC1, LAMP1, LAMP2, LAMTOR2, LAPTM5, LATS2, LDB2, LDLRAD2, LEPR, LEPROT, LGALS1, LGALS3, LGALS8, LGALS9, LHX6, LIG4, LIMCH1, LIMS1, LIMS2, LIMS3, LIN37, LIPA, LIPG, LIX1L, LMBR1, LMF1, LMNA, LMO2, LNPEP, LONRF3, LOX, LOXL2, LPAR6, LPCAT2, LPGAT1, LPIN1, LPXN, LRIG3, LRP10, LRP5, LRRC32, LRRC70, LRRC8C, LRRK1, LSP1, LTAP1, LTBP1, LTBP2, LTBP3, LTBR, LUM, LURAP1L, LXN, LY75, LY75-CD302, LY96, LYL1, LYSMD2, LYST, LYVE1, MAFF, MALL, MAML3, MAMLD1, MAN1A1, MAN1B1, MAN2A2, MAN2B2, MANSC1, MAP1LC3B, MAP2, MAP3K11, MAP3K20, MAP3K3, MAP3K6, MAP3K7CL, MAP4K2, MAP4K4, MAP7D1, MAPK11, MAPK12, MAPK3, MAPKBP1, MARCHF2, MARCHF3, MARK4, MARVELD1, MAST4, MBD2, MBNL1, MBNL2, MCAM, MCTP1, MDK, MDM2, ME1, ME3, MECOM, MEDAG, MEF2C, MEGF9, MEIS1, MEIS2, MEOX2, MERTK, MET, MFNG, MFRP, MFSD1, MFSD6, MGAT1, MGAT4A, MGAT4B, MGAT5, MGLL, MGP, MGST2, MICA, MICAL2, MICALL2, MICOS10-NBL1, MICOS13, MID2, MIDEAS, MIEN1, MIMS2, MITF, MLKL, MLLT6, MMP1, MMP10, MMP11, MMP14, MMP2, MMRN1, MMRN2, MOB3A, MORC4, MOSPD1, MOV10L1, MPC1, MPG, MPP4, MPZL2, MRC2, MROH1, MRPL17, MRPL24, MRPL53, MS4A6A, MSL3, MSN, MSRA, MSRB3, MSX1, MT2A, MTARC2, MTSS1, MTURN, MTUS1, MVB12A, MVP, MXD4, MXRA7, MYCT1, MYDGF, MYH9, MYL12A, MYL12B, MYLK, MYO1C, MYO1D, MYO1E, MYO5A, MYO6, MYO7A, MYOF, MYRIP, MYZAP, NAA20, NAA38, NABP1, NADSYN1, NAGLU, NAGPA, NAMPT, NAP1L5, NAPA, NAPRT, NAV3, NBPF15, NBPF9, NBR1, NCK1, NCOA4, NCOA7, NDRG1, NDRG4, NDUFAF3, NDUFB7, NDUFC2, NECAP2, NEDD4, NEDD9, NEK6, NENF, NEU1, NFATC1, NFATC2, NFIA, NFIB, NFIC, NFIX, NFKB1, NFKB2, NFKBIA, NFKBIL1, NHERF2, NHLRC1, NHSL2, NIBAN2, NID1, NID2, NIN, NINJ1, NIPAL2, NIPSNAP3A, NKAPL, NLRC5, NLRP1, NLRP2, NMI, NMNAT1, NMRK1, NMT2, NNMT, NNT, NOD1, NOG, NOL3, NOL4L, NOMO2, NOS3, NOTCH4, NOX4, NPAS2, NPC2, NPDC1, NPR1, NQO1, NR2F1, NR2F2, NR3C2, NRCAM, NRGN, NRIP1, NRN1, NRP1, NRP2, NRROS, NT5E, NTAN1, NTN4, NUCB1, NUCB2, NUDT14, NUDT17, NUDT18, NUDT4, NUMB, NUPR1, OAF, OAS1, OAS2, OAS3, OAZ3, OPHN1, OPTN, ORAI2, ORAI3, OS9, OSBP2, OSBPL3, OSBPL5, OSCP1, OSGIN1, OSMR, OSTF1, OSTM1, OTUB2, OXSM, P2RX4, P3H1, P3H3, P4HA2, P4HA3, P4HB, PALD1, PALLD, PALM2AKAP2, PALMD, PAM, PANX2, PAPSS2, PARP10, PARP12, PARP14, PARP15, PARP3, PARP9, PARVA, PARVB, PBXIP1, PCDH10, PCDH12, PCDH17, PCDH19, PCDHB7, PCDHGA11, PCDHGA12, PCDHGA2, PCDHGA3, PCDHGB5, PCDHGB7, PCGF5, PCMTD1, PCYOX1L, PDCD1LG2, PDE10A, PDE2A, PDE3A, PDE4B, PDE4D, PDE7B, PDE8A, PDGFB, PDGFD, PDK4, PDLIM4, PDLIM5, PEA15, PEAK1, PEAR1, PECAM1, PEX11A, PEX6, PGF, PGLS, PHC2, PHETA2, PHEX, PHF11, PHLDA1, PHLDA3, PHLDB1, PHPT1, PHYKPL, PICALM, PIEZO1, PIGB, PIGZ, PIK3CA, PIK3CG, PIK3IP1, PIK3R1, PIM3, PIP5K1C, PIR, PITPNM2, PITRM1, PKD1L1, PKIA, PKIG, PLA2G15, PLA2G4A, PLA2G4C, PLA2R1, PLAAT4, PLAC8, PLAT, PLAU, PLAUR, PLCB1, PLCG2, PLCL1, PLD1, PLD6, PLEC, PLEK2, PLEKHG1, PLEKHG5, PLEKHM1, PLEKHO1, PLK2, PLK3, PLOD1, PLOD2, PLOD3, PLP2, PLPP4, PLS3, PLSCR4, PLVAP, PLXNA2, PLXNA3, PLXNB3, PLXND1, PMCH, PML, PMP22, PNP, PNPLA6, PNPLA8, PNPO, PNRC1, PODN, POLD4, POLK, POLR2J2, POLR2L, POLR3GL, PON2, PPARA, PPFIBP1, PPIAL4G, PPIC, PPM1F, PPM1M, PPP1R15A, PPP1R16B, PPP1R18, PPP1R9B, PPP2R5B, PPP3CC, PRADC1, PRCP, PRDM1, PRDM8, PREX1, PRKAA1, PRKCE, PRKCH, PRMT2, PRNP, PROCR, PROS1, PROSER2, PROX1, PRR14, PRR29, PRR5L, PRRG1, PRSS23, PRSS3, PRXL2A, PSAP, PSMB8, PSMB9, PSMD9, PSME1, PSORS1C1, PSTPIP2, PTCHD4, PTGER4, PTGR1, PTGR3, PTGS1, PTGS2, PTPN18, PTPN22, PTPRB, PTPRE, PTPRM, PTTG1IP, PTX3, PURA, PUS10, PVR, PXDC1, PXDN, QPCT, QSOX1, QTGAL, RAB11FIP5, RAB22A, RAB27A, RAB29, RAB30, RAB31, RAB32, RAB4B, RAB5C, RABEP2, RABGGTA, RABIF, RAC2, RAET1E, RAI1, RALA, RALB, RALGAPA2, RALGDS, RAMP2, RAP1A, RAP1GDS1, RAPGEF3, RAPGEF4, RARB, RASGRP3, RASIP1, RASSF2, RASSF9, RB1, RBCK1, RBM24, RBMS3, RCAN1, RCN1, RDX, REEP3, RELA, RELB, RELL1, RELN, RELT, RENBP, RETREG2, RETSAT, RFK, RFTN1, RFTN2, RFX2, RGCC, RGL1, RGS10, RGS11, RGS12, RGS19, RGS20, RGS3, RGS4, RGS5, RHBDF2, RHOB, RHOBTB1, RHOBTB3, RHOC, RHOJ, RIGI, RILPL1, RILPL2, RIN2, RIN3, RIOK3, RIPK3, RIPOR1, RIT1, RNASE1, RNASE4, RNASEK, RNF103, RNF11, RNF113A, RNF14, RNF141, RNF144B, RNF149, RNF152, RNF19A, RNF19B, RNFT1, RNH1, RNPEPL1, ROBO4, ROM1, RP2, RP9, RPL10L, RPL13A, RPS27L, RPS28, RPS6KA2, RPS6KA3, RPS6KA4, RPS8, RRAGC, RRAS, RTF2, RTL8B, RUNX1, RUSC2, RUSF1, RWDD1, RWDD2B, S100A11, S100A13, S100A16, S100A6, S1PR1, S1PR4, SAMD5, SAMD9, SAMD9L, SAMSN1, SASH1, SAT1, SAT2, SCAMP3, SCARA3, SCARB2, SCARF1, SCD5, SCHIP1, SCML1, SCN1B, SCNN1B, SCO2, SCP2, SCRN3, SCUBE2, SDCBP, SDCCAG8, SDF4, SDSL, SEC14L1, SEC14L2, SEL1L, SEL1L3, SELE, SELENOM, SELL, SELPLG, SEMA3F, SEMA3G, SEMA6B, SEMA6C, SERF2, SERINC1, SERINC3, SERPINB1, SERPINB6, SERPINB8, SERPINE1, SERTAD1, SERTAD2, SETD7, SFXN3, SGCE, SGIP1, SGK1, SGMS2, SGSH, SH2B3, SH2D3C, SH3BGRL, SH3BGRL3, SH3BP5, SH3GLB1, SH3PXD2A, SH3RF3, SH3TC1, SH3TC2, SHANK3, SHC2, SHE, SHISA4, SHROOM1, SHROOM4, SIAE, SIDT2, SIL1, SIPA1, SIPA1L2, SIRPA, SIRT2, SKAP2, SLC10A7, SLC12A2, SLC12A6, SLC16A13, SLC16A3, SLC16A6, SLC17A5, SLC1A1, SLC1A4, SLC22A4, SLC25A30, SLC25A43, SLC25A51, SLC27A1, SLC2A6, SLC2A9, SLC30A4, SLC35A1, SLC35B3, SLC35C1, SLC35D2, SLC35E4, SLC35G2, SLC38A10, SLC38A6, SLC39A13, SLC40A1, SLC41A2, SLC41A3, SLC43A2, SLC46A3, SLC48A1, SLC4A1, SLC66A2, SLC7A7, SLC8B1, SLFN11, SLFN12, SLFN5, SMAD1, SMAD3, SMAD6, SMAD9, SMAGP, SMARCA2, SMIM29, SMOX, SMPD1, SMTN, SMYD2, SNAI1, SNCA, SNCG, SNED1, SNRK, SNX14, SNX17, SNX29, SNX3, SNX9, SOAT1, SOS2, SOX17, SOX18, SOX7, SP100, SP110, SP140L, SPA17, SPAG1, SPARC, SPATA18, SPATA20, SPATA7, SPESP1, SPHK1, SPNS2, SPOCD1, SPOCK1, SPR, SPRY1, SPRYD3, SPSB1, SPTBN5, SQOR, SQSTM1, SRGN, SRPX, SRPX2, SRR, SSBP4, SSH1, SSH2, ST3GAL1, ST3GAL3, ST3GAL5, ST3GAL6, ST6GALNAC2, ST6GALNAC3, ST6GALNAC4, ST8SIA4, STAB1, STAP2, STARD13, STARD8, STAT5A, STAT6, STEAP1B, STIM1, STING1, STK10, STK17B, STK32B, STOM, STOML1, STS, STX10, STX11, STX12, STX4, STX7, STX8, STYK1, SULF2, SULT1B1, SULT1C4, SUMF1, SUMF2, SUN2, SUSD1, SUSD5, SUSD6, SVIL, SVIP, SWAP70, SYBU, SYNC, SYNE1, SYNE3, SYNGR2, SYNJ1, SYNJ2, SYNM, SYNPO, SYT11, SYTL3, SYTL4, SZT2, TACC1, TACSTD2, TAF7L, TAGLN2, TAL1, TAMALIN, TANC1, TANC2, TANK, TAOK2, TAP1, TAPBP, TBC1D10B, TBC1D30, TBC1D8, TBC1D9, TBC1D9B, TBL2, TBX18, TBX3, TCAIM, TCEA3, TCEAL1, TCEAL9, TCF4, TCIM, TCIRG1, TCN2, TCP11L2, TCTA, TCTN1, TCTN3, TDRD7, TECPR1, TEP1, TERF2IP, TET2, TEX264, TFEC, TFPI, TFPI2, TGFB1, TGFB1I1, TGFBR2, TGFBR3, TGM2, THAP2, THAP8, THBD, THBS1, THBS3, THEM6, THRA, THSD1, THSD4, THSD7A, TICAM1, TICAM2, TIE1, TIFA, TIGD6, TIMP1, TIMP2, TINAGL1, TINF2, TIPARP, TIPE1, TIPE3, TK2, TLE2, TLL1, TLN1, TLR4, TLR6, TM2D1, TM4SF1, TM4SF18, TM6SF1, TMBIM1, TMCC3, TMED3, TMEM101, TMEM106A, TMEM107, TMEM109, TMEM120A, TMEM123, TMEM132A, TMEM140, TMEM150A, TMEM154, TMEM156, TMEM171, TMEM175, TMEM179B, TMEM187, TMEM204, TMEM217, TMEM219, TMEM255B, TMEM263, TMEM273, TMEM37, TMEM43, TMEM44, TMEM50B, TMEM51, TMEM54, TMEM59, TMEM62, TMEM88, TMEM9B, TMSB10, TMSB4X, TMX4, TNFAIP1, TNFAIP2, TNFAIP3, TNFRSF10A, TNFRSF10B, TNFRSF10C, TNFRSF10D, TNFRSF14, TNFRSF1B, TNFSF10, TNFSF12, TNFSF13, TNFSF15, TNFSF18, TNFSF4, TNIP1, TNK2, TNRC18, TNS1, TNS2, TOLLIP, TOM1, TOM1L2, TOR4A, TOX2, TP53I3, TP53INP1, TP53INP2, TPCN1, TPK1, TPP1, TPRG1L, TPT1, TRADD, TRAK2, TRANK1, TRAPPC3, TREX1, TRIB3, TRIM16, TRIM21, TRIM22, TRIM25, TRIM3, TRIM34, TRIM38, TRIM4, TRIM47, TRIM8, TRPM4, TRPV2, TRPV4, TSC22D4, TSHZ1, TSPAN11, TSPAN13, TSPAN14, TSPAN15, TSPAN18, TSPAN3, TSPAN4, TSPAN9, TSPO, TST, TTC13, TTC3, TTC7B, TTLL1, TUBA1A, TUBA8, TUBB6, TWF1, TXNDC11, TXNDC5, TXNIP, TXNRD2, TYK2, TYMP, UACA, UAP1L1, UBA7, UBALD2, UBASH3B, UBE2B, UBE2J1, UBE3B, UBTD1, UBXN1, UBXN6, UEVLD, UFC1, ULBP2, UPP1, USE1, USP18, USP3, USP38, UTRN, UVRAG, VAMP3, VAMP5, VAMP8, VANGL1, VASH1, VAT1, VCAM1, VEGFB, VEGFC, VEPH1, VGLL4, VIM, VPS11, VPS13C, VPS16, VPS28, VPS29, VPS37B, VSIG1, VSIR, VWCE, VWF, WASHC3, WBP1L, WDR13, WDR47, WDR81, WFS1, WIPF1, WIPI1, WLS, WNT9A, WSCD1, WWTR1, XIRP2, XXYLT1, YAF2, YJU2B, YPEL2, YPEL5, ZBTB16, ZBTB17, ZBTB20, ZBTB38, ZBTB4, ZBTB42, ZBTB47, ZC3H12C, ZCCHC2, ZCRB1, ZDHHC1, ZDHHC14, ZDHHC24, ZEB1, ZEB2, ZFHX3, ZFP36, ZFP57, ZFPM2, ZFYVE1, ZFYVE28, ZKSCAN1, ZMAT3, ZNF25, ZNF251, ZNF337, ZNF366, ZNF436, ZNF438, ZNF441, ZNF467, ZNF469, ZNF503, ZNF518B, ZNF521, ZNF524, ZNF596, ZNF654, ZNF704, ZNF792, ZNF800, ZNF843, ZNFX1, ZSCAN20, ZSWIM6, ZSWIM8
